Source: Rummagene, which extracts columns of genes from supplementary tables. Genes are given as human symbols even where the study used another organism, and not in the table's order.

Genes (20): INS, KDR, MMP2, GNAO1, CDH1, IL6, TOP2A, RAC2, IGF1, CXCL12, ITGB1, CXCL8, EDN1, ALB, PPARA, EGFR, ERBB2, FYN, ACTA2, MYH14
Column: mmr-16-05-7423.nxml--Gene
Caption: degree, which was 132. The core genes and their corresponding degree are shown in **Table III**  The core genes and their corresponding degreeALBEGFRINSIL6CDH1FYNERBB2IL8CXCL12RAC2GNAO1MMP2TOP2AEDN1MYH14ITGB1ACTA2KDRIGF1PPARA

Paper: PMC5865874
